Source: Rummagene, which extracts columns of genes from supplementary tables. Genes are given as human symbols even where the study used another organism, and not in the table's order.

Genes (316): CYGB, PLP2, LCN8, METRNL, NSD2, SH3BP2, BOK, UBASH3A, HOXA5, AMN, FAM149A, CENPV, TNFRSF4, FAM199X, SACK1F, DENND5A, TMEM88, DCDC2C, SSH3, CCN1, SIX2, ARHGEF25, SPRY2, SDCBP2, SALL1, FUNDC2, OVCH1, LIMD2, RIBC2, APRT, MAB21L2, AGMAT, THBS2, L1CAM, PDIA2, PRSS48, DENND2B, SOX3, IL18BP, CTSZ, ECSCR, MDFI, LETM1, TRMU, TSSK6, OR6B3, OR51G2, G6PD, GCK, VSIR, IRAK1, MTUS2, FMR1, NAALADL1, PIM2, CBX8, COX19, DPP6, TUBGCP2, LGALS9C, NDNF, LTB4R2, RTL8B, BANP, UNC13D, GEMIN8, LTBP3, SYT7, COL18A1, SLC23A1, ELF3, USP11, RNF152, RHOT2, ZBED3, LIF, PCDH12, MMGT1, RPGR, TINAGL1, PIGQ, KRT35, LINGO3, FAM234A, LMO1, ELFN1, COQ8A, PLXNA3, PSAPL1, UBXN10, SPACA4, ELF4, RAB11FIP3, RCOR1, CD8B, UPF3B, CYB5D2, PRAF2, GPR146, CCDC172, HSFX2, LAMP2, CHST12, ASB10, PCK1, SCGB1C1, ESYT2, SCUBE1, NT5M, PRPH, GAB3, FGF11, SMIM5, FBXO41, HOXB2, FAM222A, HOXB5, EVPL, VPS37C, HOXD8, SLITRK2, CRLS1, CDX4, COLEC11, SFTA2, ARHGAP27, PTPN6, CEP170B, NKAP, NTNG2, FOLR1, ZBP1, QRICH2, ZNF593, DNAJA4, PRAP1, C2CD2, SH3BP1, STIM1, HOXD12, DEGS2, ADAM30, ISLR, ZMIZ2, SLX9, HIGD1A, LCN15, HAUS7, HABP2, MSL1, FBP2, BCAP31, PRSS50, KRT23, B3GNT8, SOAT2, WBP1, ADAMTS16, ISG20, FAM110B, GPR132, NDUFA1, CDX1, ESAM, HOXD4, HOXD13, RNF128, CPTP, DCUN1D2, MTMR1, MAGEL2, GATA5, KCNE5, ITGB2, UBE2A, SLC25A43, RBPMS, ABCD1, HAND1, TMEM86B, LRTM2, ANGPTL2, MYF5, C11orf86, CIMIP2A, CCDC185, DDA1, AIFM1, OTUD5, PRELID2, PTPRS, RARA, SLC6A19, CYP2W1, KCNN3, TSHZ1, GPC1, CAPN15, SLC35A2, ACRBP, CDCA4, LCN2, NEK6, MUC6, DUSP9, PRR35, MAP4K2, SLC39A5, CDH22, TCF21, LYL1, HOXB3, TSPAN11, KCTD18, TRIM15, CHST14, HOXA4, TNNI3, SLC35B2, HOXB9, IL9R, RUFY4, PLAC9, S1PR4, KL, BHMT2, NTN3, SPACA3, DCAF12L2, MYH3, PER1, NKX2-5, SDK1, UBE2G2, HSF5, CHRDL1, CCDC88B, RHOF, HOXB1, APOB, SLC9A6, NPC1L1, OTX1, MUC2, ACOX3, GRK2, PPL, IL13RA1, TRIP6, GLP2R, SOX15, MAP7D2, FAM3B, HOXB4, MLXIPL, TRIM25, CXXC5, MAOA, CD248, CEP68, TWIST2, RASD1, ZDHHC9, SRPK3, SLC5A9, HOXD9, KCTD5, ENTPD8, CLDN7, FSCN2, PLPP7, SHH, MAMDC4, AXIN1, PODXL, NKX2-8, SLC10A3, SNX12, PRICKLE3, ZIC3, NLRP6, MSL3, KLHDC7A, SLC44A4, SERP2, CFAP74, SLC67A1, STPG3, B4GALT2, UBL4A, CHST6, P2RX1, ANO6, TRIOBP, SYCP3, SLC5A10, LVRN, SLC22A4, CAPN14, NNAT, WWC3, INTS6L, BDH2, CCNQ, MXRA8, PGC, MISP, DPYS, CLSTN3, SACK1G, DAGLA, LRRC4B, HOXA13, TRIM3, CDHR1, HBA2
Column: 438_2018_1422_MOESM3_ESM.xlsx-Sheet5-Unnamed_7
Caption: Supplementary material 3 (XLSX 313 KB)

Genes (137): CSTF2, NNAT, RTL8B, NDUFS6, FGF13, FAM13C, MID1IP1, WWC3, ADAMTS13, DLEU7, RARA, SDK1, TMEM187, SLC10A3, RPL7A, COL6A3, ARX, ANGEL2, AIFM1, PLIN2, MSN, SURF6, PROX2, PLPP7, CHST12, ACSL4, TWIST2, PSMG4, MRPL36, CXorf38, C1QTNF12, FUNDC2, CTSA, SIPA1L1, DCAF12L2, PARVB, RPGR, SMS, UBA1, FBXO41, PHF8, NPTX2, ZNF185, NCF1, ELF4, MAMDC4, PRICKLE3, GDI1, MAGIX, HAUS7, IGBP1, L1CAM, HSF5, PITX2, ARHGAP27, ESAM, PCDH19, KLHL29, IL9R, DKC1, DYNLT3, CPED1, ELK1, SOX3, GLP2R, BANP, IFFO1, BCAP31, GAL, PURG, ZNF593, PCDH12, SGCG, NAA10, CYP2W1, VMA21, EPHB4, UTP14C, GAB3, DND1, IL13RA1, ABCD1, TMEM88, ESYT2, PRDX4, ARHGEF25, LINGO3, UQCRFS1, PDZD4, MYL9, HOXB3, HIGD1A, TDG, COX17, ANKRD65, MAP7D2, F8, GNL3L, NALF2, UBXN10, CDX1, F10, FMR1, TSC22D3, TSPEAR, RPS4X, MTMR1, ZBED3, GEMIN8, RD3L, PIM2, SBK1, TRIM25, FTSJ1, IQSEC2, CDH22, GPKOW, GRK2, RADIL, KLHL35, PLXNA3, BTN1A1, SRPK3, GRAMD2A, DLG3, MIPEP, DYNLT4, ACSM2B, LIMD2, G6PD, PLP2, CLDN4, SPATA2L, ZXDB, USP51, RPS6KA6, TNS3
Column: 438_2018_1422_MOESM3_ESM.xlsx-Sheet5-Unnamed_16
Caption: Supplementary material 3 (XLSX 313 KB)

Genes (105): IL17REL, UPF3B, APOB, SLC25A14, WNT10B, PDK4, NXN, RPS19BP1, KLF5, HIC1, NAP1L5, OR7G1, IGFALS, SLC47A2, OVCH1, CENPI, MAOA, BUD23, PDHA1, BEX2, ELF3, ARHGEF25, RD3L, BEX3, PCDH1, L1CAM, UBL4A, CH25H, MSANTD1, C17orf107, PPARGC1B, MDH2, KRT2, SPINK9, CNKSR2, LCP1, TNFRSF18, WWC3, ERI3, DPPA5, GRAMD2A, MEST, COL18A1, PDLIM4, SLC16A8, CHST6, DEGS2, ELK1, GK, GJB5, HTRA3, MDFIC, ANGEL2, ARHGAP4, ASAP2, GDPD5, BCAT1, XK, CHST12, TAF9B, WNT7B, CCN6, IDH3G, SACK1F, UXT, HOXD4, CXXC5, SLC16A3, PDK3, TGM5, SLC23A1, SDC1, HHIPL2, MPST, IRAK1, SOX3, BCL11B, MCF2, SACK1G, SLC10A3, USP11, IKBKG, SH3TC1, SCUBE1, NCF4, COL4A2, CCR10, TCERG1L, DACT2, DPYSL4, UBE2A, UQCRFS1, SEL1L3, WDR25, RIOK3, TWIST2, PCDH12, PTCHD1, CDH22, CCDC15, SAXO5, ZNF185, MTMR1, PRKCZ, F7
Column: 438_2018_1422_MOESM3_ESM.xlsx-Sheet5-Unnamed_25
Caption: Supplementary material 3 (XLSX 313 KB)

Genes (116): GAB3, SACK1G, IRAK1, CEACAM16, TCEAL4, SLC25A43, ACE, MSH4, GRIN2C, TCF21, APCDD1L, L1CAM, LRTOMT, TFDP3, COL4A2, IGFBP1, PLEKHG3, DAGLA, ZDHHC9, NUP62CL, MYO7A, ABCD1, PIM2, TMEM187, QRICH2, KCND3, OTUD5, DENND2A, DACT2, IL18BP, THOC2, AIFM1, ZNF707, ZBED3, NUDT11, SLC9A8, RNF128, PPCS, FGF11, SPINK9, SOX3, FSCN2, ENG, LAMP2, TSC22D3, UBL4A, IL13RA1, VPS37C, METTL21C, ELF3, IQSEC2, MSL3, CCNQ, SLC10A3, F10, WWC3, ZNF185, DENND3, GARNL3, NDUFS5, CHRDL1, BCAP31, PARP12, SLC16A3, ISG20, RTL8B, PDZD4, RAB9A, XK, HPX, FN3K, PLXNA3, GPC1, HOXA3, ABTB1, OR51G2, SH2B2, DMKN, IL9R, DUSP9, PNCK, CASK, BCL2L10, ITIH2, ERN1, DCDC2C, SLC35A2, CNKSR2, TWIST2, UBA1, TMC4, LCP1, APOB, SPAG4, RHOG, HBM, KRT23, USP51, NLRP12, HAUS7, IDH3G, NDUFA1, PCDHA1, KCNE5, TSSK6, KLHL35, ABHD1, MAOA, ZXDB, UNC13D, ELK1, INSIG1, LRRC75B, FGF16, FMR1, TMEM255A
Column: 438_2018_1422_MOESM3_ESM.xlsx-Sheet5-Unnamed_34
Caption: Supplementary material 3 (XLSX 313 KB)

Genes (19): GAB3, HAUS7, UBL4A, MAOA, PLXNA3, MTMR1, AIFM1, RTL8B, TWIST2, BCAP31, FMR1, ABCD1, PIM2, L1CAM, SOX3, IL13RA1, WWC3, SLC10A3, IRAK1
Column: 438_2018_1422_MOESM3_ESM.xlsx-Sheet6-Unnamed_8
Caption: Supplementary material 3 (XLSX 313 KB)

Genes (16): RTL8B, L1CAM, AIFM1, WWC3, FMR1, GAB3, BCAP31, IL13RA1, PLXNA3, HAUS7, PIM2, MTMR1, ABCD1, SOX3, SLC10A3, TWIST2
Column: 438_2018_1422_MOESM3_ESM.xlsx-Sheet6-Unnamed_17
Caption: Supplementary material 3 (XLSX 313 KB)

Genes (9): UBL4A, WWC3, IRAK1, SOX3, SLC10A3, MAOA, MTMR1, L1CAM, TWIST2
Column: 438_2018_1422_MOESM3_ESM.xlsx-Sheet6-Unnamed_26
Caption: Supplementary material 3 (XLSX 313 KB)

Genes (18): GAB3, RTL8B, IRAK1, AIFM1, PIM2, IL13RA1, MAOA, SLC10A3, HAUS7, SOX3, TWIST2, WWC3, UBL4A, ABCD1, L1CAM, FMR1, BCAP31, PLXNA3
Column: 438_2018_1422_MOESM3_ESM.xlsx-Sheet6-Unnamed_35
Caption: Supplementary material 3 (XLSX 313 KB)

Genes (8): HAUS7, SOX3, AIFM1, TWIST2, PIM2, BCAP31, MTMR1, IRAK1
Column: 438_2018_1422_MOESM3_ESM.xlsx-Sheet9-Unnamed_1
Caption: Supplementary material 3 (XLSX 313 KB)

Paper: PMC6061055
